Paper: PMC10636040 (part 1 of 3)
Source: Rummagene, which extracts columns of genes from supplementary tables. Genes are given as human symbols even where the study used another organism, and not in the table's order.

Column: 41467_2023_42636_MOESM7_ESM.csv--Dataset_S3_Genes_with_significant_differential_usage_of_alternative_TSS_between_normal_and_tumor_epithelial_cells_in_gastric_cancer
Caption: in Fig. 5B, 453 genes present significant TSS shifts (FDR < 0.01; Supplementary Dataset **S3)**  Supplementary Dataset 3
Genes (436): CCND3, ARID5A, CSK, ETNK1, AK4, MTUS1, ZNG1E, RBMS1, ANTXR2, VMA22, MZT2A, ZNF511, RIN2, CYFIP2, MAPRE2, ARHGAP26, ZNF292, GSN, DNAJB4, USP39, CAPZA2, RBFOX2, KRT8, DNASE1, ARRDC1, PSMB4, BTBD3, FNDC3B, SOCS2, CDC42EP1, CCDC170, PABPN1, LLGL2, SNU13, ARHGEF2, SLC60A1, PAM, SGK3, RIMKLB, HNF4A, FAM120AOS, CDK16, KALRN, SRSF1, PLEC, CDC42EP5, ALDH3A1, VILL, UNG, IMPDH1, RNASEH2C, PRPSAP2, SUN1, TRAK1, KRT7, FGD4, SDCCAG8, HACD3, ITGB1, HSPB1, COL9A3, SLC12A9, FAM177A1, SLC25A38, CARS2, COG5, PLD1, FDPS, ZNF575, TBC1D17, FAM53C, CASP7, GRK6, ST14, PDPK1, ABLIM2, BCL7B, DGLUCY, NTMT1, LRRC8D, PHLDB2, UNC119, ARMC2, NTHL1, APOM, YWHAZ, RAB17, CNDP2, TANGO6, SH3BP2, ESRRA, PNPLA2, SPATS2L, MAGED1, F11R, TMPRSS3, NDUFV3, LIMS1, CCDC88B, EIF3E, PPP1R16A, MAP3K13, ARHGEF28, GAS2, PRXL2B, HMGB1, SLX1B, EPAS1, HSCB, EEPD1, TTC9C, RAB5A, HM13, POM121, HYPK, BSCL2, SLC50A1, SPACA9, ZMYND11, FKBP1A, NHSL3, WTAP, CDHR3, CREB3L4, NBEAL1, MYO15B, ATXN2L, EIF3C, GPRC5C, LTC4S, ZNF331, GPD2, ANP32B, ATF7IP, DGKD, GCNT3, PGAM1, CNTD1, FBXL5, TACC2, COMT, PLCB1, SLC67A1, ESPN, FKBP11, THOP1, C4orf33, GALE, AUTS2, AOPEP, GPD1, SEMA4B, SEPTIN9, AMN, ACYP2, TMPO, DTX2, MMEL1, VSIG10, RGS12, DOK4, NDUFAF6, ZKSCAN1, OXR1, ROCK2, FAM47E, POLR1D, PKIB, ACSL5, NHSL1, CAST, RBBP8, TMEM25, RNF167, GET1, ZNF276, TLN2, NRIP1, MYH14, GALK2, TLE5, SNORC, TFAP2A, COQ7, NR1H3, USE1, CES2, TYMP, CRISPLD2, MTX1, TDRD3, C9orf152, PTPN18, CRACR2B, E2F3, CCDC9, NPDC1, ARPC4, DMPK, KCNAB2, VAMP5, FIS1, PSD4, EPS8L1, MIA3, CBX3, CACYBP, TOR1AIP1, ADAM9, CAND1, PLD3, RASL11A, SPTBN1, KIF9, ERLN, CD2AP, PURA, GULP1, SYT8, ING1, CENPS, SLC1A5, HSF1, TRIM8, B4GALT7, GLYCTK, ARHGAP5, RRAS2, RAB30, IFT74, ASXL1, CAPN2, SHMT2, SERPINA1, GSE1, KNL1, OCLN, CALD1, PRPF38A, MAGED2, SPHK2, GATM, MISP3, FGGY, SAMM50, EXT2, SDHA, WDR37, MRPL18, PLCXD2, ALOX5AP, SLC29A1, TRIM29, LRRC27, TNFRSF14, CYB5D2, EFNA3, TSC22D3, NAA60, EOLA1, RASA1, CYRIB, METTL15, KIF22, SH3BP4, MAP3K8, RALY, BPIFB1, UBE2D2, HTT, NCK1, PLCB4, PIP5K1B, FAM234A, SET, GLOD4, VMP1, CNST, SORD, FRMD4B, KLF13, CCDC183, ELAC2, OSBPL5, ST6GAL1, NME2, EMP2, SERPINB6, SP3, MOSPD3, C1orf21, STARD10, TNPO1, PRKG1, MICALL1, PSME2, MACF1, CLDN15, CFLAR, RNF128, PGCKA1, NR2F2, DAZAP2, BCAR1, VAPA, ARL4A, BRI3, PLAC8, MAP7D1, KHK, DNAJB12, TBXAS1, UBE2E3, ING5, ATF5, MXI1, TMEM219, PRRG2, KATNIP, TKFC, MX2, TMEM45A, SLC35C1, ATP2A2, AKAP13, FRMD4A, LAPTM4B, SMARCA2, NAA35, HDGF, CTNNBL1, ADCK2, FXYD5, RILP, CACNB3, LRRFIP1, CYB561D2, LRRC8A, PPARD, COBLL1, FAM120B, LARP7, GPR137, CHRNB1, GTF3C5, REPS2, RASGEF1B, RGS3, DSE, IL15RA, MET, AGR2, MIB2, TCF25, SLC37A1, RPS25, PRKAG2, FAM174C, SLC43A1, LYRM1, SP140L, GTF3A, PFKFB3, BACE2, FARP2, FLOT1, CNPPD1, PDLIM2, CCSER2, RBCK1, BAIAP2, ICAM3, CYP4F12, GNAS, TTC19, YWHAH, FDFT1, POLR2H, PAK1, DST, MKNK2, BCL3, EPN1, MTHFR, HSD11B1L, F2RL1, AGPAT3, PPDPF, MECOM, EPS8L2, SINHCAF, STARD3, FHAD1, NEIL1, CLASRP, FMO5, NADK, TSPO, PPP1CB, HLA-DMA, SOD2, SAR1B, AAK1, MAP1LC3A, SCP2, BROX, TMEM260, RCC1, ERLEC1, PSMA1, TAF6L, AKAP1, MPST, CIRBP, PRLR, MYADM, FNDC3A, MSH3, CREB3L1, OSBPL9, CEP63, SMTN, TMEM125, UNC13B, DENND2D, LMO7, WAC, SLC35A3, TXNRD1, TSEN34, EIF4G1, GABARAP, BZW1, ALDOA, LCN2, SSNA1

Column: 41467_2023_42636_MOESM5_ESM.xlsx-summary_bladder-Endothelial_Cell_gene_id
Caption: Methods. We detected 2,301 genes containing such isoform markers in 15 organs (Supplementary Dataset **S1**)  Supplementary Dataset 1
Genes (7): PTP4A3, SPHK1, RIPOR1, DLC1, BCL3, IFI16, SOCS2

Column: 41467_2023_42636_MOESM5_ESM.xlsx-summary_bladder-Macrophage_cell_gene_id
Caption: Methods. We detected 2,301 genes containing such isoform markers in 15 organs (Supplementary Dataset **S1**)  Supplementary Dataset 1
Genes (10): TMSB4X, JMJD1C, FCGR2A, HLA-DPB1, CYRIB, GLIPR1, RB1, MGAT1, ZNF331, AIF1

Column: 41467_2023_42636_MOESM5_ESM.xlsx-summary_bladder-Smooth_Muscle_Cell_gene_id
Caption: Methods. We detected 2,301 genes containing such isoform markers in 15 organs (Supplementary Dataset **S1**)  Supplementary Dataset 1
Genes (18): FHL1, SVIL, CALD1, CAV1, EGFLAM, TACC1, SORBS3, ARHGAP15, ZEB2, NR4A1, MYADM, PTP4A3, LPP, PTK2, ADIRF, HSPB1, CRIP1, TPM1

Column: 41467_2023_42636_MOESM5_ESM.xlsx-summary_bladder-Monocyte_gene_id
Caption: Methods. We detected 2,301 genes containing such isoform markers in 15 organs (Supplementary Dataset **S1**)  Supplementary Dataset 1
Genes (10): FAM110A, CLEC12A, OAZ1, STXBP2, SLC7A7, TNFSF13B, NRG1, CXCL8, NUP214, TYMP

Column: 41467_2023_42636_MOESM5_ESM.xlsx-summary_bladder-Epithelial_Cell_gene_id
Caption: Methods. We detected 2,301 genes containing such isoform markers in 15 organs (Supplementary Dataset **S1**)  Supplementary Dataset 1
Genes (23): CAST, LSR, ADK, COMT, LIMS1, TLE5, ZFAND6, PTK2, FKBP2, TRABD, ANKRD37, CNDP2, TMEM219, DST, MDM2, CAPRIN1, SRSF11, ALDOA, RTN4, S100A6, POLR1D, VGLL4, CD24

Column: 41467_2023_42636_MOESM5_ESM.xlsx-summary_bladder-Fibroblast_gene_id
Caption: Methods. We detected 2,301 genes containing such isoform markers in 15 organs (Supplementary Dataset **S1**)  Supplementary Dataset 1
Genes (37): ADD3, MAPKAP1, HM13, SSPN, TCIRG1, ARID5B, NAV1, FGF7, CCDC80, SERPING1, FADS2, EIF1, DDAH2, SNX9, PMP22, PLD3, CALD1, CANX, TUBB, ISLR, CCN5, FKBP2, NFIB, PBX3, FXYD1, HNRNPDL, CALHM2, CREB5, C1R, FHL1, GSN, PBX1, DCN, PRRX1, MDK, COL6A2, NFIA

Column: 41467_2023_42636_MOESM5_ESM.xlsx-summary_bladder-FibSmo_Cell_gene_id
Caption: Methods. We detected 2,301 genes containing such isoform markers in 15 organs (Supplementary Dataset **S1**)  Supplementary Dataset 1
Genes (14): SERPING1, SAMD11, PLAGL1, TMEM45A, C1QTNF7, TCF12, PITX2, PDE4D, TMEM176A, LSP1, LIMS1, LTBP4, PALLD, MDK

Column: 41467_2023_42636_MOESM5_ESM.xlsx-summary_bladder-NK_T_cell_gene_id
Caption: Methods. We detected 2,301 genes containing such isoform markers in 15 organs (Supplementary Dataset **S1**)  Supplementary Dataset 1
Genes (10): TSC22D3, CRIP1, PIK3R1, LYAR, CCL4, MBNL1, PDE4D, SYTL3, PARP8, ARHGAP15

Column: 41467_2023_42636_MOESM5_ESM.xlsx-summary_blood-B_cell_gene_id
Caption: Methods. We detected 2,301 genes containing such isoform markers in 15 organs (Supplementary Dataset **S1**)  Supplementary Dataset 1
Genes (8): ARHGAP25, DOCK8, TANK, AKAP13, MSL3, CD53, SMARCB1, FUT8

Column: 41467_2023_42636_MOESM5_ESM.xlsx-summary_blood-NK_T_cell_gene_id
Caption: Methods. We detected 2,301 genes containing such isoform markers in 15 organs (Supplementary Dataset **S1**)  Supplementary Dataset 1
Genes (33): SEPTIN9, MSL3, CDC25B, TNFAIP8, LIMS1, CORO1A, PRDM1, PIK3R1, ARID5B, SET, ARHGEF1, LYAR, TRABD, USP10, STAG2, FOXP1, GGNBP2, HMGB1, RNF167, CCND3, LIME1, MBNL1, SH3KBP1, AIF1, ALDOA, DGKA, SRSF11, PABPC1, RBMS1, KLRG1, FAM107B, SUB1, TPR

Column: 41467_2023_42636_MOESM5_ESM.xlsx-summary_common_bile_duct-Endothelial_Cell_gene_id
Caption: Methods. We detected 2,301 genes containing such isoform markers in 15 organs (Supplementary Dataset **S1**)  Supplementary Dataset 1
Genes (23): AKAP12, UBE2D3, CALD1, MAGED2, SPTBN1, GSN, VGLL4, SCOC, TACC1, SHISA5, RALGDS, CAV2, NCOA7, PKIG, ARID5B, HMGB1, CHD9, ARL2BP, DNAJB4, TPM4, DDAH2, ADGRG1, SLC44A2

Column: 41467_2023_42636_MOESM5_ESM.xlsx-summary_common_bile_duct-Cholangiocyte_gene_id
Caption: Methods. We detected 2,301 genes containing such isoform markers in 15 organs (Supplementary Dataset **S1**)  Supplementary Dataset 1
Genes (92): LRAT, SIPA1, TGIF1, NDUFV3, CNDP2, RNF167, RBBP8, GADD45A, CLEC11A, C4orf33, MTREX, LTC4S, FDFT1, MDK, DDR1, IL1RN, STXBP2, NFKBIA, OXR1, SLC37A1, BROX, CMC1, SEPTIN9, AKR1C4, ANKRD37, ADD3, MTA1, ADGRG1, DHX30, CALD1, GULP1, VILL, PSMB8, HSPB1, PTPN18, MBP, PHLDB3, PSMG2, MAP3K13, AK4, TXNRD1, MAGED1, ZBTB38, NTMT1, PIK3R1, CES2, MRPL51, PSD4, NFIC, CCL20, RORA, AKR1C3, PNKD, PPP1R16A, PTPN6, RABGAP1L, TTC39C, ASXL1, COMT, MIA2, MITF, LMO4, MGLL, ALDOA, PRSS3, SCOC, MAPRE2, FAM120AOS, TM4SF4, SEMA3B, PRR7, RALBP1, NME2, PRMT7, SPTBN1, HHEX, ICAM3, TMEM219, DLGAP1, DAZAP2, AHCYL1, TLE5, GNAS, IKBKB, FNDC3B, UBE2E3, ESRRA, FBXO7, AKAP7, UGP2, POLR1D, FGGY

Column: 41467_2023_42636_MOESM5_ESM.xlsx-summary_common_bile_duct-Monocyte_gene_id
Caption: Methods. We detected 2,301 genes containing such isoform markers in 15 organs (Supplementary Dataset **S1**)  Supplementary Dataset 1
Genes (14): LIMS1, STXBP2, CAST, MCL1, PLD3, STAG2, SERPINA1, SSH2, DOCK8, TAOK3, NUP214, ARRB2, IL1RN, AIF1

Column: 41467_2023_42636_MOESM5_ESM.xlsx-summary_common_bile_duct-NK_T_cell_gene_id
Caption: Methods. We detected 2,301 genes containing such isoform markers in 15 organs (Supplementary Dataset **S1**)  Supplementary Dataset 1
Genes (28): SEPTIN9, SH3KBP1, SRRT, RBL2, RSRP1, PSD4, CDC42SE2, KLRG1, KLRC1, NR4A1, HNRNPDL, DOCK8, FYN, RORA, MAPRE2, CCND3, SAMD3, OXNAD1, ICAM3, MCL1, MBNL1, TMSB4X, AKAP7, LYAR, SF1, PTPN4, TNFAIP8, CHD2

Column: 41467_2023_42636_MOESM5_ESM.xlsx-summary_esophagus-Endothelial_Cell_gene_id
Caption: Methods. We detected 2,301 genes containing such isoform markers in 15 organs (Supplementary Dataset **S1**)  Supplementary Dataset 1
Genes (20): RERE, SEPTIN9, RIPOR1, HMGB1, JMJD1C, SPRY1, IFI16, NCOA7, TCF12, MRTFB, PTP4A3, TRIM8, DLC1, BCL3, PRMT1, ADGRG1, UTRN, TPM4, HIPK3, SOCS2

Column: 41467_2023_42636_MOESM5_ESM.xlsx-summary_esophagus-Macrophage_cell_gene_id
Caption: Methods. We detected 2,301 genes containing such isoform markers in 15 organs (Supplementary Dataset **S1**)  Supplementary Dataset 1
Genes (17): CREM, MYADM, PTPN6, TBC1D14, PPP1R18, MGAT1, FCGRT, TYMP, SSH2, HLA-DPB1, PTPRE, PDE4DIP, RNF213, CELF2, LTC4S, PRDM1, ZNF331

Column: 41467_2023_42636_MOESM5_ESM.xlsx-summary_esophagus-Smooth_Muscle_Cell_gene_id
Caption: Methods. We detected 2,301 genes containing such isoform markers in 15 organs (Supplementary Dataset **S1**)  Supplementary Dataset 1
Genes (22): FSTL3, FHL1, DNAJB4, NOL3, PKIG, ADIRF, PLS3, TPM1, CAV1, MYADM, GSN, CRIP1, DBNDD2, FDFT1, NET1, CABIN1, SORBS3, SNCG, MGLL, ZNF638, PHLDB2, CALD1

Column: 41467_2023_42636_MOESM5_ESM.xlsx-summary_esophagus-Epithelial_Cell_gene_id
Caption: Methods. We detected 2,301 genes containing such isoform markers in 15 organs (Supplementary Dataset **S1**)  Supplementary Dataset 1
Genes (141): H2AZ1, POLR2H, PLD1, MAP3K8, G3BP2, DST, RNPEP, ALDH16A1, TP53I3, PHLDB3, EIF4G1, TMEM219, TFAP2A, LTB4R2, NFKBIA, CHD2, INPP1, RTN4, PDLIM2, SERTAD2, SLC44A2, ZBTB7C, VGLL4, TGIF1, ZBTB35, LIMS1, RBM47, PRDM1, ARID5B, B3GNT5, LIMK2, LSR, SMIM19, LSP1, CLEC11A, TSEN34, NFE2L2, SPTBN1, SIAH1, YWHAZ, MZT2B, PRDM2, NDUFV2, CFAP68, TNFAIP8, TLE4, FXYD3, PAX9, HNRNPU, TUBB, FOXP1, C1orf122, ALDOA, ARHGEF28, CYP2R1, MAP3K13, DAZAP2, CRYBG1, CCNL1, HSPA2, TMEM134, AFF1, TACC2, NSG1, SUCLA2, DHRS4L2, ING2, SLC20A2, COBLL1, PRRG2, SCRN3, VMP1, GNAS, KRT13, VSNL1, SCP2, ANKRD37, TPM4, RCC1, GPBP1, SSH2, CAPNS1, HMGB1, FBXL5, NDUFV3, RGS14, FDFT1, PLS3, PRMT1, SMAD3, AOPEP, FIS1, AKAP9, FAM110A, SHISA5, MIB2, HMGB2, PDZD2, GGNBP2, DRAP1, ZFAND6, KLF4, WNK1, OXR1, PTPN6, DNAJB6, RORA, DUSP14, UBE2D3, UNG, COMT, CAPRIN1, FOSL2, CYRIB, PABPN1, FRMD6, MIA2, SET, CAPN1, TRIM29, RNF138, LGALS7B, TRMT112, CAST, BMP7, MRPL51, BCL2L11, SLC3A2, SEPTIN9, TUBA1C, SINHCAF, COMTD1, NCOA7, UBE2E3, ADK, SPG7, TPD52L1, UBE2D2, PPP1R16A, NCK1, PRXL2A

Column: 41467_2023_42636_MOESM5_ESM.xlsx-summary_esophagus-Fibroblast_gene_id
Caption: Methods. We detected 2,301 genes containing such isoform markers in 15 organs (Supplementary Dataset **S1**)  Supplementary Dataset 1
Genes (57): PIK3R1, SPTBN1, GULP1, GABARAPL1, SH3D19, FRMD6, HM13, NFIC, FEZ1, MORF4L1, KAZN, TCEAL9, TSC22D3, RBMS1, NNMT, GSN, FAS, SCP2, ADD3, LTBP1, RORA, COL6A2, FKBP2, C1QTNF7, CELF2, AKAP12, TPM1, TCF12, TCIRG1, ZNF106, SRSF11, CALD1, IFI16, PMP22, MDK, CREB5, PXK, CIMAP1B, DCN, ASXL1, CDKN2C, MAPKAP1, RTN4, YME1L1, TMEM243, MAGED1, FHL1, PLD3, ACVRL1, DIXDC1, FXYD1, FOXP2, DKK3, TSPAN4, CLEC11A, TMEM176A, LSP1

Column: 41467_2023_42636_MOESM5_ESM.xlsx-summary_heart-Endothelial_Cell_gene_id
Caption: Methods. We detected 2,301 genes containing such isoform markers in 15 organs (Supplementary Dataset **S1**)  Supplementary Dataset 1
Genes (18): CRIP2, RGS3, MGLL, BCL3, UACA, SEC14L1, PRMT1, IL32, TPM1, PLEKHG1, AKAP12, NHERF2, TACC1, PHACTR2, IFI16, NPDC1, DLC1, ASXL1

Column: 41467_2023_42636_MOESM5_ESM.xlsx-summary_heart-Macrophage_cell_gene_id
Caption: Methods. We detected 2,301 genes containing such isoform markers in 15 organs (Supplementary Dataset **S1**)  Supplementary Dataset 1
Genes (15): LIMS1, PABPC1, GABARAP, TMSB4X, OAZ1, ADAP2, MGAT1, PLD3, HLA-DPB1, NUP214, FCGRT, TSPAN4, PTPRE, MFSD1, TMEM219

Column: 41467_2023_42636_MOESM5_ESM.xlsx-summary_heart-Smooth_Muscle_Cell_gene_id
Caption: Methods. We detected 2,301 genes containing such isoform markers in 15 organs (Supplementary Dataset **S1**)  Supplementary Dataset 1
Genes (32): ARHGAP15, CALD1, PLS3, CRIP1, ALDOA, SYNE1, TPM4, TBC1D1, TNS1, SORBS2, FDFT1, PTK2, FHL1, MYO1B, MYADM, PTPRK, SORBS3, GPRC5C, SYNE2, SVIL, MAGED2, DLC1, CD9, NR2F2, PKIG, HSPB1, PLA2G5, SLMAP, MDK, EPS8, SNCG, SPECC1

Column: 41467_2023_42636_MOESM5_ESM.xlsx-summary_heart-Fibroblast_gene_id
Caption: Methods. We detected 2,301 genes containing such isoform markers in 15 organs (Supplementary Dataset **S1**)  Supplementary Dataset 1
Genes (80): GABARAPL1, PBX1, ELF2, SEMA3B, FHL1, AKAP12, PLA2G5, PSMG2, BCL3, BTBD3, FAM120AOS, MDK, COL6A2, TMEM176A, SCP2, TSHZ2, FKBP2, GPX4, LIMS1, SRSF11, ARID5B, SKIL, TCEAL9, NFIB, LIMCH1, UGP2, MAGED1, LSP1, MGAT1, FGF7, TMEM165, RBMS3, RTN4, TOR1AIP1, CALHM2, DPYSL3, CHD9, HM13, MRPL51, PMP22, LOXL1, SQSTM1, SLC29A1, FIS1, LARP6, SPTBN1, C1QTNF7, CIMAP1B, LGALS1, PLD3, NAV1, CREB5, SMAD3, GSN, KRT10, SERPING1, CCN5, NFIA, OSBPL9, LMO4, MAP1A, ADD3, CELF2, CALD1, WASF2, PAM, DKK3, ABLIM1, PRRX1, TNFAIP6, GRAMD2B, RORA, FSTL3, HIC1, DCN, CYP1B1, ISLR, NFE2L2, FADS2, TCF4

Column: 41467_2023_42636_MOESM5_ESM.xlsx-summary_heart-NK_T_cell_gene_id
Caption: Methods. We detected 2,301 genes containing such isoform markers in 15 organs (Supplementary Dataset **S1**)  Supplementary Dataset 1
Genes (11): SH3KBP1, TLE5, KIF22, ARHGAP15, YWHAZ, CCND3, H2AZ1, MSL3, EPC1, EEF1A1, ZNF331

Column: 41467_2023_42636_MOESM5_ESM.xlsx-summary_liver-Macrophage_cell_gene_id
Caption: Methods. We detected 2,301 genes containing such isoform markers in 15 organs (Supplementary Dataset **S1**)  Supplementary Dataset 1
Genes (30): CNDP2, MGAT1, TPM4, RB1, MRPL51, CD63, SLC3A2, HSP90AA1, PLD3, ARID5B, CD68, STARD3NL, TPM1, GSN, TFF3, NPTN, PPP1R14A, C1orf122, CREM, NCOA7, FAM107B, IFI16, CAST, LIMS1, ARL4A, ASXL1, GNAS, FKBP2, RIPOR1, TNFAIP8

Column: 41467_2023_42636_MOESM5_ESM.xlsx-summary_liver-Monocyte_gene_id
Caption: Methods. We detected 2,301 genes containing such isoform markers in 15 organs (Supplementary Dataset **S1**)  Supplementary Dataset 1
Genes (19): RPS9, STXBP2, TYMP, CUX1, TMSB4X, SNX10, PTPRE, KDM6B, NUP214, PCGF5, GABARAP, TMEM176A, TNFSF13B, ALDOA, UBAC2, STAG2, CAST, CAPN2, SLC11A1

Column: 41467_2023_42636_MOESM5_ESM.xlsx-summary_liver-NK_T_cell_gene_id
Caption: Methods. We detected 2,301 genes containing such isoform markers in 15 organs (Supplementary Dataset **S1**)  Supplementary Dataset 1
Genes (36): RNF138, SUB1, CCL4L2, SLA, LYAR, HMGB2, FAM107B, MBNL1, NR3C1, ARGLU1, PRDM1, CREM, CYRIB, ACTN4, NFKB2, CDC25B, LMO4, SRSF11, DUT, CASP8, TNFAIP8, ITGA4, PPP2R5C, CMC1, STARD3NL, TRABD, LMNB1, MAP3K8, SIGIRR, SH3KBP1, MIER1, CCND3, SEPTIN9, AKAP13, PDLIM2, PIK3R1

Column: 41467_2023_42636_MOESM5_ESM.xlsx-summary_lymph_node-B_cell_gene_id
Caption: Methods. We detected 2,301 genes containing such isoform markers in 15 organs (Supplementary Dataset **S1**)  Supplementary Dataset 1
Genes (60): SERTAD2, TRIM8, EIF5A, AFF1, PARP8, ZNF821, TNPO1, TGIF1, PTPN6, FAM76B, RHOH, TANK, SQSTM1, ZNF580, ATXN2L, TNFAIP8, GANC, GSE1, MAP3K8, RIPOR1, HIVEP1, GUCD1, ELF2, ARHGAP25, LMO4, ANKRD37, MBD6, SF1, BAZ2A, BROX, MGAT5, IFI16, CAMK2D, SLC12A6, LPCAT1, MDM2, ARHGAP9, HSP90AA1, SIPA1, CCDC18, IL16, PPP1R18, TUBB, SINHCAF, SIDT1, NFATC1, CNDP2, FOXP1, TBC1D1, PARVG, KDM2B, DOCK8, CNTRL, TBPL1, OSBPL9, LHPP, LRRC8D, GLIPR1, FAM120AOS, RNF138

Column: 41467_2023_42636_MOESM5_ESM.xlsx-summary_lymph_node-NK_T_cell_gene_id
Caption: Methods. We detected 2,301 genes containing such isoform markers in 15 organs (Supplementary Dataset **S1**)  Supplementary Dataset 1
Genes (69): CNDP2, AIF1, PPP2R5C, VMP1, ZNF331, TSEN34, DGKA, MBNL1, TRAF3IP3, MDFIC, H2AZ1, PRKACB, TPR, CYRIB, IKZF1, CASP8, SMARCA2, CCND3, MIER1, SMAD2, CREM, SHISA5, RNF166, GGNBP2, FNDC3A, FOXP1, PHLDB3, LPXN, NR3C1, UGP2, SPATA13, TNFAIP8, TLE5, OXNAD1, KCNAB2, CCL4, ARHGAP15, SIGIRR, LRRC8D, RNF167, PARP8, EIF5A, RABGAP1L, SRRT, SCP2, DENND2D, HM13, ST3GAL1, ARHGEF1, UBXN2A, MSL3, PCED1B, LIMS1, EPC1, KAT6B, DUT, TNRC6B, ATM, HSPB1, YME1L1, FOS, POLR1D, CORO1A, ITGA4, NFATC1, REST, ADD3, MAGED2, FAM110A

Column: 41467_2023_42636_MOESM5_ESM.xlsx-summary_marrow-B_cell_gene_id
Caption: Methods. We detected 2,301 genes containing such isoform markers in 15 organs (Supplementary Dataset **S1**)  Supplementary Dataset 1
Genes (15): RPS9, ARHGAP25, SH3BP5, ST6GAL1, HDAC9, SYK, TNFAIP8, RCC1, QRSL1, CD53, ARID5B, NCF1, AKAP13, ATF7IP, SMARCB1

Column: 41467_2023_42636_MOESM5_ESM.xlsx-summary_marrow-Monocyte_gene_id
Caption: Methods. We detected 2,301 genes containing such isoform markers in 15 organs (Supplementary Dataset **S1**)  Supplementary Dataset 1
Genes (19): TMSB4X, POLR1D, ZEB2, CD36, MSL3, PTPN18, ALDOA, RPS9, TYMP, UGP2, STAG2, HSPB1, CYRIB, LIMS1, RIN3, DGLUCY, ARRB2, NUP214, DOCK8

Column: 41467_2023_42636_MOESM5_ESM.xlsx-summary_marrow-NK_T_cell_gene_id
Caption: Methods. We detected 2,301 genes containing such isoform markers in 15 organs (Supplementary Dataset **S1**)  Supplementary Dataset 1
Genes (41): DENND2D, TCF7, KLRG1, PIK3R1, ARHGAP15, FYN, PTPN4, PPP2R5C, TTC38, SH3KBP1, MIER1, CRIP1, SPON2, TRAF3IP3, CORO1A, RBL2, SSBP4, WIPF1, PARP8, THEMIS, OXNAD1, CMC1, LYAR, RNF167, TLE5, RASSF1, IKZF1, SYNE1, LAG3, CCND3, PRDM1, LIME1, CXCR6, SIGIRR, FAM107B, FCRL6, STARD3NL, GRK6, ARHGEF1, TBC1D10C, NOSIP

Column: 41467_2023_42636_MOESM5_ESM.xlsx-summary_muscle-Endothelial_Cell_gene_id
Caption: Methods. We detected 2,301 genes containing such isoform markers in 15 organs (Supplementary Dataset **S1**)  Supplementary Dataset 1
Genes (9): CD36, IFI16, TPM1, MGLL, PLS3, IER2, ASXL1, ADGRG1, NHERF2

Column: 41467_2023_42636_MOESM5_ESM.xlsx-summary_muscle-Satellite_Cell_gene_id
Caption: Methods. We detected 2,301 genes containing such isoform markers in 15 organs (Supplementary Dataset **S1**)  Supplementary Dataset 1
Genes (25): CREB5, SPTBN1, ABLIM1, APOC1, CXXC5, NFIC, HNRNPDL, HMGN2, DENND2B, TNPO1, SLC29A1, HOXC10, CCNL1, WEE1, POLR1D, COL18A1, KANK1, GNAS, MDFIC, CELF2, RBMS3, TGIF1, RASSF4, FAM13C, RPS9

Column: 41467_2023_42636_MOESM5_ESM.xlsx-summary_muscle-Smooth_Muscle_Cell_gene_id
Caption: Methods. We detected 2,301 genes containing such isoform markers in 15 organs (Supplementary Dataset **S1**)  Supplementary Dataset 1
Genes (18): SNCG, PRKAR1A, CD36, ZNF638, TPM1, PTK2, ARHGAP15, CD9, CRIP1, BCL3, EGFLAM, DLC1, HLA-DPB1, MYADM, MAGED2, HSPB1, CABIN1, CALD1

Column: 41467_2023_42636_MOESM5_ESM.xlsx-summary_muscle-Monocyte_gene_id
Caption: Methods. We detected 2,301 genes containing such isoform markers in 15 organs (Supplementary Dataset **S1**)  Supplementary Dataset 1
Genes (7): PTPRE, MGAT1, ARL4A, STXBP2, NFE2L2, TMSB4X, TYMP

Column: 41467_2023_42636_MOESM5_ESM.xlsx-summary_muscle-Fibroblast_gene_id
Caption: Methods. We detected 2,301 genes containing such isoform markers in 15 organs (Supplementary Dataset **S1**)  Supplementary Dataset 1
Genes (24): NAV1, RORA, GRAMD2B, TNS2, RBMS1, GSN, LMO4, CHD9, USP10, ZNF638, CFH, CELF2, LSP1, CALD1, PKIG, SERPINF1, PAM, PDLIM2, PRRX1, AKAP12, EGFLAM, PMP22, UGP2, FHL1

Column: 41467_2023_42636_MOESM5_ESM.xlsx-summary_muscle-NK_T_cell_gene_id
Caption: Methods. We detected 2,301 genes containing such isoform markers in 15 organs (Supplementary Dataset **S1**)  Supplementary Dataset 1
Genes (16): PRKACB, PPP1R18, CMC1, STARD3NL, LYAR, PIK3R1, RNF167, CREM, ARHGAP15, RORA, ZAP70, SH3KBP1, S100A6, YWHAZ, ADGRG1, CELF2

Column: 41467_2023_42636_MOESM5_ESM.xlsx-summary_rectum-B_cell_gene_id
Caption: Methods. We detected 2,301 genes containing such isoform markers in 15 organs (Supplementary Dataset **S1**)  Supplementary Dataset 1
Genes (6): JMJD1C, SSH2, ARID5B, CD53, RPS9, RPL21

Column: 41467_2023_42636_MOESM5_ESM.xlsx-summary_rectum-Plasma_Cell_gene_id
Caption: Methods. We detected 2,301 genes containing such isoform markers in 15 organs (Supplementary Dataset **S1**)  Supplementary Dataset 1
Genes (26): ARID5B, FNDC3A, PTK2B, HDAC9, EEF1A1, NFKB2, CDKN2A, COBLL1, MAP3K8, TNFAIP8, RAB30, LIME1, GPBP1, MGAT1, HM13, TNFRSF14, EHMT1, MCL1, SPAG4, SEC14L1, CFLAR, KLF13, CDK14, HTRA2, PRDM1, FKBP2

Column: 41467_2023_42636_MOESM5_ESM.xlsx-summary_rectum-Melanocyte_gene_id
Caption: Methods. We detected 2,301 genes containing such isoform markers in 15 organs (Supplementary Dataset **S1**)  Supplementary Dataset 1
Genes (15): DKK3, DLC1, COMT, ARHGAP15, ITPR1, SLC44A3, FEZ1, PMP22, CREB5, SLC44A2, ZBTB38, TMEM176A, ADD3, DNAJB4, DST

Column: 41467_2023_42636_MOESM5_ESM.xlsx-summary_rectum-Smooth_Muscle_Cell_gene_id
Caption: Methods. We detected 2,301 genes containing such isoform markers in 15 organs (Supplementary Dataset **S1**)  Supplementary Dataset 1
Genes (16): DBNDD2, TPM1, CALD1, FHL1, NAMPT, AKAP12, SORBS3, ZNF331, TPM4, PRKAR1A, SLC25A25, HSPB1, NR4A1, MAP1LC3A, SVIL, AOPEP

Column: 41467_2023_42636_MOESM5_ESM.xlsx-summary_rectum-Monocyte_gene_id
Caption: Methods. We detected 2,301 genes containing such isoform markers in 15 organs (Supplementary Dataset **S1**)  Supplementary Dataset 1
Genes (5): CLEC12A, RPS9, SLC11A1, LST1, STXBP2

Column: 41467_2023_42636_MOESM5_ESM.xlsx-summary_rectum-Epithelial_Cell_gene_id
Caption: Methods. We detected 2,301 genes containing such isoform markers in 15 organs (Supplementary Dataset **S1**)  Supplementary Dataset 1
Genes (43): FBLIM1, RTN4, POLR1D, MAP1LC3A, SEPTIN9, COMT, SLC44A3, MAP2K6, AKAP9, FDFT1, FRYL, NOXO1, TRPM4, MEST, FKBP2, RCC1, VAV3, PRMT7, NUDT22, NLRC5, SLC25A1, UGP2, CD24, CES2, POLR2H, RALBP1, TLN2, NDUFV3, EEF1A1, DNTTIP1, FMC1, STXBP2, YME1L1, MZT2B, SCOC, SCP2, SLC67A1, FCGRT, SPTBN1, QTRT1, NEDD4L, CAST, NCOA7
